Source: Rummagene, which extracts columns of genes from supplementary tables. Genes are given as human symbols even where the study used another organism, and not in the table's order.

Genes (5): CD14, CD4, CD8A, IL2, TNF
Column: uxae030_suppl_supplementary_materials.pdf-10-Marker

Paper: PMC11404124
